Source: Rummagene, which extracts columns of genes from supplementary tables. Genes are given as human symbols even where the study used another organism, and not in the table's order.

Genes (13): AGGF1, AMT, AP3S2, HSPA4, MAN2B1, METTL3, NDUFS1, PRKCZ, SLC35A2, SSR1, ST6GALNAC2, STX3, TRAPPC2B
Column: 1471-2105-9-114.nxml--Unnamed_0
Caption: We illustrated the different 16 genes and significance for 10 correlation structures in Table **2**  16 genes showing different significance feature under nested 10 correlation matricesPRKCZHSPA4SIAT7B40222_s_at36374_at1627_atSSR1SEDLPVG5QMAN2B1NDUFS1AMTSTX3AAP3S2SLC35A2METTL3

Paper: PMC2375137
